Paper: PMC6016927
Gene lists read by software from the paper's tables and supplementary files (Rummagene). Names were converted to human gene symbols, whatever the organism studied; row order is not kept.

Column: pone.0199746.s003.docx-0-Search_Terms
Caption: An information specialist undertook the searches. Search strategies (**S1 Text**)  Search strategies.(DOCX)  Click here for additional data file
Genes (14): RPS17, RPS23, RPS26, RPS21, RPS20, RPS24, RPS16, RPS18, RPS15, RPS5, PSMD1, RPS19, RPS13, RPS25

Column: pone.0199746.s003.docx-1-Unnamed_0
Caption: An information specialist undertook the searches. Search strategies (**S1 Text**)  Search strategies.(DOCX)  Click here for additional data file
Genes (16): RPS20, RPS27, RPS19, RPS15, RPS23, RPS13, RPS21, RPS26, RPS17, PSMD1, RPS18, RPS16, RPS25, RPS5, RPS24, RPS28
